Paper: PMC12890476
Source: Rummagene, which extracts columns of genes from supplementary tables. Genes are given as human symbols even where the study used another organism, and not in the table's order.

Column: jciinsight-11-198743-s086.xlsx-Fig_5A-variable; jciinsight-11-198743-s086.xlsx-Fig_5E-variable
Genes (61): CCL28 LTA CD5 GDNF CASP8 CXCL11 CX3CL1 CXCL1 CXCL8 CD40 VEGFA CCL20 TNFSF14 ADA FGF21 FGF19 IL7 SIRT2 TGFA KITLG CCL25 CCL13 FGF5 AXIN1 TNFSF12 STAMBP CCL2 CXCL6 CCL4 CXCL9 TNF LIFR CD274 IL10RB HGF CCL19 TNFRSF11B MMP10 SULT1A1 CCL8 CST5 TNFSF10 FGF23 IL10RA TNFRSF9 IL6 IL18 CSF1 IL12B IL17A MMP1 CDCP1 TNFSF11 CCL3 CCL11 IL18R1 OSM CCL23 CD6 DNER IL20RA
